Paper: PMC7884723
Source: Rummagene, which extracts columns of genes from supplementary tables. Genes are given as human symbols even where the study used another organism, and not in the table's order.

Column: 41467_2021_21386_MOESM3_ESM.xlsx-BR1vsWT-Gene_name
Caption: We next examined SRC-3 levels in **1**  Supplementary Dataset 1
Genes (173): H1-10, HLA-DPB1, RIMOC1, FHL3, CCDC97, ZGPAT, GOLM1, COXFA4, PNP, ITGB1, SPEN, NCAPG2, ISY1, S100A10, GPN1, ABCB10, SLC38A2, IGF2BP3, ASAH1, POLE, VPS26C, S100A6, NFYA, APBB1IP, TOR3A, INTS9, BUB1, SHMT1, PLEC, CHTF8, H4C1, EWSR1, RRM1, NOTCH2, CAMSAP3, UHRF1, MT-ND5, ZNF146, GPR55, ZNF280D, SLC30A1, LIMD2, PLEKHH3, ACAA2, NCAM1, LMNA, SIL1, UBE3C, GALM, INF2, MGST3, ALDH2, SLC1A4, ZAP70, LAGE3, PMM1, KIF18B, PHACTR4, OAT, NDUFA2, HDAC4, MACROD1, PANK4, ITGA4, LY75, CCDC88A, LSR, ELL2, CBX4, HLA-DQA1, TBC1D4, TRIP12, ZNF830, FN1, CRYBB1, FLNB, PALM2AKAP2, SESN2, TSLIG3C, BAZ1B, REPIN1, PSIP1, STAT4, PINX1, PRKD3, NDUFS6, STRBP, HLA-DRA, HLA-DPA1, GLDC, LIME1, PDCD4, SAMD9L, EFL1, LIMS1, KLF13, HMMR, TFRC, KANSL3, DEPTOR, ASRGL1, NDUFA9, DPYSL3, NCAPD3, IRAG2, UQCC3, DNASE2, NDRG1, CISD1, ANKRD27, CHEK1, CASP1, ENO3, ZNF428, TYMS, ZNF609, NDUFS1, GNAQ, CHD3, NDUFA7, MTA1, DNAJC21, GRK2, FYTTD1, CHTF18, IL4I1, FAS, BRD3, TNFRSF10A, SIAE, CAPG, IQSEC1, SCLY, HLA-DQB1, DEK, PAK1, BCR, ICAM1, RABL6, MAN2B1, HLA-DRB1, CA2, BLVRB, ASNS, PPT1, NADK2, AGK, COX7A2L, ABCB8, NCOA3, HLA-DRB3, ADA, RBM3, ZNF217, MT-CO2, IBA57, ACOX1, THEM4, HELLS, METAP2, ZNF512, IFI35, JPT2, TRPC5, SAMD9, MAPT, NDUFS5, BDH2, NDUFA13, ACADM, DHFR, PRMT3, ASF1B
